Source: Rummagene, which extracts columns of genes from supplementary tables. Genes are given as human symbols even where the study used another organism, and not in the table's order.

Genes (8): KCNA1 KCNA2 KCNA3 KCNA4 KCNA5 KCNA6 KCND2 KCNG3
Column: cancers-14-02595.pdf-5-to_the_other_nePwAKP-11_1V; cancers-14-02595.pdf-6-Unnamed_0

Paper: PMC9179341
